Paper: PMC11372364
Source: Rummagene, which extracts columns of genes from supplementary tables. Genes are given as human symbols even where the study used another organism, and not in the table's order.

Column: cd-23-1416_supplementary_table_s1_suppst1.xlsx-Sheet1-Table_S1_CH_driver_mutations_according_to_three_expert-curated_rule_sets
Genes (11): SRSF2 TP53 DNMT3A CHEK2 GNAS SF3B1 TET2 IDH2 PPM1D ASXL1 U2AF1

Column: cd-23-1416_supplementary_table_s3_suppst3.xlsx-Supplemental_table_drivers-gene
Genes (12): ASXL1 DNMT3A IDH2 SF3B1 TET2 MDM4 SRSF2 TP53 CHEK2 U2AF1 GNAS PPM1D

Column: cd-23-1416_supplementary_table_s4_suppst4.xlsx-Sheet1-Unnamed_1
Genes (6): ASXL1 TP53 PPM1D TET2 U2AF1 DNMT3A
